Source: Rummagene, which extracts columns of genes from supplementary tables. Genes are given as human symbols even where the study used another organism, and not in the table's order.

Genes (6): PTEN, RICTOR, TSC1, AKT2, TSC2, RPTOR
Column: v1.xml-Table_1-GeneName

Genes (11): PIK3R5, PIK3C2B, PIK3CA, PIK3CB, PIKFYVE, PIK3CD, PIK3CG, PIK3C2G, PIK3R1, PIK3C2A, PIK3R6
Column: v1.xml-Table_2-GeneName

Genes (10): PIK3CD, PIK3CG, PIK3R6, PIK3C2A, PIK3R1, PIK3C2G, PIK3C2B, PIK3R5, PIK3CB, PIK3CA
Column: v1.xml-Table_2-ProteinName

Paper: PMC4130654
